Paper: PMC7825356 (part 6 of 7)
Source: Rummagene, which extracts columns of genes from supplementary tables. Genes are given as human symbols even where the study used another organism, and not in the table's order.

Column: 8844261.f3.docx-179-CYP11A1
Caption: Supplementary 3 Table S2: prediction results for hsa-miR-4443  Click here for additional data file
Genes (52): PPCDC CIB2 PSTPIP1 HYKK UBL7 MAN2C1 CPLX3 ETFA NEIL1 TSPAN3 PEAK1 LINGO1 SIN3A PSMA4 COX5A IDH3A CIMAP1C SCAPER SCAMP2 CHRNA5 SKIC8 SH2D7 NRG4 DNAJA4 SCAMP5 COMMD4 RCN2 GOLGA6D ARID3B CYP1A2 CSK EDC3 TMEM266 GOLGA6C RPP25 IREB2 UBE2Q2 CYP1A1 CSPG4 IMP3 SEMA7A CHRNA3 FAM219B PRMT2IP MPI ISL2 TBC1D2B ULK3 LMAN1L SNUPN HMG20A ACSBG1

Column: 8844261.f3.docx-180-CHRNB4
Caption: Supplementary 3 Table S2: prediction results for hsa-miR-4443  Click here for additional data file
Genes (52): TESMIN UNC93B1 TCIRG1 MYEOV AP3B2 BCL2A1 CEMIP TMC3 RAMAC C15orf40 CPT1A ADAMTS7 ABHD17C STARD5 C11orf24 WHAMM ARNT2 GAL MRGPRD BTBD1 GOLGA6L10 FAH GOLGA6L9 KMT5B FSD2 CAMSAP3 CTXND1 MEX3B RASGRF1 LRP5 IGHMBP2 MORF4L1 CFAP161 NDUFS8 TM6SF1 CPEB1 HOMER2 CTSH MRGPRF ZFAND6 SAXO2 BNC1 PPP6R3 MINAR1 MESD ANKRD34C TPCN2 TMED3 ADAMTSL3 SH3GL3 IL16 ALDH3B1

Column: 8844261.f3.docx-181-XAB2
Caption: Supplementary 3 Table S2: prediction results for hsa-miR-4443  Click here for additional data file
Genes (51): PCP2 OR7D4 TIMM44 MAP2K7 OR7D2 ZNF414 ACTL9 CD209 CLEC4G NDUFA7 KANK3 OR7G1 ZNF558 LRRC8E ZNF121 MCEMP1 MBD3L1 ADAMTS10 FCER2 CD320 TGFBR3L PRR36 ANGPTL4 ZNF426 HNRNPM OR1M1 OR7E24 OR7G3 ZNF560 OR7G2 ZNF559-ZNF177 PRAM1 RPS28 MYO1F MUC16 ZNF559 RETN OR2Z1 CERS4 FBN3 CLEC4M CTXN1 CCL25 SNAPC2 RAB11B ELAVL1 ZNF561 ZNF266 ZNF177 ZNF317 EVI5L

Column: 8844261.f3.docx-182-ZNF562
Caption: Supplementary 3 Table S2: prediction results for hsa-miR-4443  Click here for additional data file
Genes (52): OLFM2 KRI1 DNMT1 S1PR5 SPC24 C19orf38 FBXL12 ANGPTL8 MRPL4 SWSAP1 PPAN ICAM1 ICAM3 ATG4D EIF3G ICAM4 COL5A3 SHFL CDC37 TYK2 ZGLP1 CCDC159 ZNF846 ELAVL3 ANGPTL6 RAB3D S1PR2 ODAD3 YIPF2 SLC44A2 EPOR ICAM5 PDE4A RGL3 LDLR PLPPR2 TMEM205 QTRT1 AP1M2 CDKN2D TMED1 PRKCSH DNM2 RDH8 CARM1 UBL5 KANK2 SMARCA4 RAVER1 DOCK6 KEAP1 TSPAN16

Column: 8844261.f3.docx-183-ZNF653
Caption: Supplementary 3 Table S2: prediction results for hsa-miR-4443  Click here for additional data file
Genes (52): GNG14 ZNF563 RTBDN ZNF763 YJU2B ZNF442 LYL1 CNN1 WDR83OS RAD23A ZNF44 ZNF799 NFIX ZNF823 ZNF627 C19orf53 DAND5 MAST1 ZNF709 MRI1 KLF1 WDR83 ZNF440 ZNF844 ECSIT GCDH ZNF441 PRDX2 ACP5 NANOS3 ELOF1 SYCE2 ZNF490 TRMT1 MAN2B1 IER2 ZSWIM4 NACC1 ZNF433 TNPO2 DNASE2 DHPS ZNF439 BEST2 ZNF564 ZNF791 CACNA1A ZNF136 ZNF443 HOOK2 ZNF625 ZNF69

Column: 8844261.f3.docx-184-C19orf57
Caption: Supplementary 3 Table S2: prediction results for hsa-miR-4443  Click here for additional data file
Genes (52): WIZ DDX39A SYDE1 TPM4 PODNL1 TEKTL1 PKN1 CLEC17A ADGRE2 RFX1 AKAP8L IL27RA CYP4F12 HACL2 ADGRE3 PGLYRP2 OR10H3 C19orf67 PRKACA OR10H4 NOTCH3 ZNF333 ASF1B EPHX3 CYP4F11 OR10H1 AKAP8 CC2D1A ADGRL1 CYP4F8 CASP14 CYP4F3 RLN3 MISP3 RASAL3 OR10H2 CYP4F22 TECR DNAJB1 CYP4F2 OR7A17 BRD4 ADGRE5 NDUFB7 GIPC1 SLC1A6 DCAF15 OR7C2 OR10H5 OR1I1 PALM3 RAB8A

Column: 8844261.f3.docx-185-HSH2D
Caption: Supplementary 3 Table S2: prediction results for hsa-miR-4443  Click here for additional data file
Genes (52): METTL16 C19orf44 WDR81 SMYD5 OR3A3 RPH3AL DPH1 PITPNA STAMBP SMG6 MED26 NOTO TSR1 OR3A2 SLC43A2 ALMS1 SPATA22 C2orf78 OR3A1 CALR3 BOLA3 LIAT1 RILP TLCD2 EPS15L1 OR1D5 EGR4 SFXN5 SRR SGSM2 OVCA2 PAFAH1B1 OR1E2 MOB1A SLC35E1 SPR PRADC1 TPRKB SMYD4 ACTG2 PRPF8 SCARF1 MNT AP1M1 RAB11FIP5 OR1D2 RAP1GAP2 TET3 CHERP SERPINF2 CLUH RPA1

Column: 8844261.f3.docx-186-MTHFD2
Caption: Supplementary 3 Table S2: prediction results for hsa-miR-4443  Click here for additional data file
Genes (52): SLC4A5 CHMP3 SFTPB DQX1 ATOH8 MRPL35 TACR1 REG3A IMMT C2orf68 DOK1 C2orf81 CAPG WBP1 LBX2 POLR1A SEMA4F MOGS TMEM150A LOXL3 MAT2A REG3G GGCX GNLY TTC31 MRPL53 RNF181 HTRA2 REEP1 MRPL19 INO80B KDM3A ELMOD3 RTKN LRRTM1 CCDC142 TRABD2A DCTN1 SH2D6 M1AP RNF103-CHMP3 LRRTM4 HK2 SUCLG1 CTNNA2 AUP1 PTCD3 ST3GAL5 DNAH6 TGOLN2 TCF7L1 RETSAT

Column: 8844261.f3.docx-187-RNF103
Caption: Supplementary 3 Table S2: prediction results for hsa-miR-4443  Click here for additional data file
Genes (51): TEKT4 CD8A ADRA2B ANKRD36B LYG2 FAHD2A TMEM127 FAHD2B FOXI3 SNRNP200 KCNIP3 ANKRD23 INPP4A CNNM3 CRACDL TSGA10 ANKRD36C MRPL30 ACTR1B LMAN2L KANSL3 ITPRIPL1 TMEM131 ANKRD39 STARD7 NCAPH MGAT4A VWA3B CNNM4 GPAT2 DUSP2 MRPS5 THNSL2 ZNF2 LIPT1 CD8B PLGLB1 ASTL FAM178B RMND5A KRCC1 PLGLB2 ZNF514 CIAO1 SMYD1 NEURL3 FER1L5 ANKRD36 CNGA3 SEMA4C ARID5A

Column: 8844261.f3.docx-188-EIF5B
Caption: Supplementary 3 Table S2: prediction results for hsa-miR-4443  Click here for additional data file
Genes (52): RFX8 REV1 ZNF831 POU3F3 SYCP2 CHST10 TBC1D8 UXS1 RANBP2 SULT1C2 RGPD4 MAP4K4 CNOT11 SLC5A7 IL1R1 SH3RF3 IL36R CD8B2 PHACTR3 SLC2A4 NELFCD GABARAP LONRF2 TSLIG2 SLC9A4 NPAS2 IL1R2 FAM217B ELP5 CREG2 SLC67A2 ST6GAL2 IL18RAP LIMS1 PPP1R3D GNAS YBX2 IL18R1 RNF149 FHL2 RPL31 ECRG4 CCDC138 TUBB1 AFF3 TGFBRAP1 NCK2 EDAR GCC2 GPR45 CTSZ IL33R

Column: 8844261.f3.docx-189-CDH26
Caption: Supplementary 3 Table S2: prediction results for hsa-miR-4443  Click here for additional data file
Genes (49): ADRM1 MTG2 CABLES2 TPD52L2 LIME1 NKAIN4 TCFL5 LOC102723475 SS18L1 KCNQ2 ARFRP1 SAMD10 MYT1 LOC102724652 HELZ2 ZBTB46 DIDO1 TCEA2 SLC17A9 POTED LSM14B LAMA5 SLC2A4RG COL20A1 YTHDF1 LKAAEAR1 LIPI PCMTD2 PTK6 OPRL1 GID8 HRH3 HSPA13 LOC102724594 UCKL1 DNAJC5 ZNF512B NTSR1 STMN3 RGS19 LOC102723996 OSBPL2 RTEL1 SLCO4A1 RPS21 GMEB2 CDH4 PRPF6 SRMS

Column: 8844261.f3.docx-190-USP25
Caption: Supplementary 3 Table S2: prediction results for hsa-miR-4443  Click here for additional data file
Genes (52): CYYR1 HUNK KRTAP13-2 RCAN1 DONSON KRTAP8-1 GART TMEM50B ADAMTS5 C21orf91 CHODL SCAF4 SYNJ1 KCNE1 CCT8 SMIM11 BTG3 TIAM1 CFAP298 USP16 IFNAR1 ABCG1 NCAM2 CRYZL1 KRTAP13-1 KRTAP13-4 MRAP GABPA ADAMTS1 ZBTB21 IFNGR2 EPCIP C21orf140 CXADR C2CD2 KRTAP13-3 SLC5A3 CLDN8 SON UMODL1 ITSN1 HEMK2 APP OLIG1 IL10RB CLDN17 CFAP298-TCP10L BACH1 MRPL39 LTN1 GRIK1 KRTAP11-1

Column: 8844261.f3.docx-191-TFF3
Caption: Supplementary 3 Table S2: prediction results for hsa-miR-4443  Click here for additional data file
Genes (52): DNMT3L KRTAP10-2 FTCD U2AF1 GATD3 SUMO3 PWP2 COL18A1 TRAPPC10 PKNOX1 HSF2BP KRTAP10-4 POFUT2 SPATC1L TRPM2 KRTAP10-7 KRTAP10-6 PFKL CBS RRP1B PDE9A RRP1 UBE2G2 RSPH1 LRRC3 PDXK KRTAP12-2 UBASH3A SLC37A1 NDUFV3 ITGB2 CFAP410 KRTAP12-3 KRTAP10-3 KRTAP12-1 ICOSLG KRTAP10-9 SLC19A1 CSTB KRTAP10-10 PCBP3 KRTAP10-8 AGPAT3 ADARB1 AIRE COL6A1 PTTG1IP KRTAP10-5 KRTAP10-12 TSPEAR KRTAP10-1 SIK1

Column: 8844261.f3.docx-192-LSS
Caption: Supplementary 3 Table S2: prediction results for hsa-miR-4443  Click here for additional data file
Genes (50): HDHD5 OR11H1 DGCR2 DGCR6 TMEM121B GNB1L CLTCL1 MICAL3 COMT GAB4 TUBA8 CECR2 TMEM191B MCM3AP USP18 KLHL22 SLC25A1 PRODH TANGO2 RANBP1 DGCR6L BID CCT8L2 RTL10 TBX1 ESS2 ADA2 C21orf58 S100B TSSK2 HIRA DGCR8 GP1BB ARVCF C22orf39 TRMT2A ZDHHC8 TXNRD2 CDC45 RIMBP3 DIP2A ATP6V1E1 ZNF74 SLC25A18 PEX26 BCL2L13 PCNT UFD1 CLDN5 POTEH

Column: 8844261.f3.docx-193-MED15
Caption: Supplementary 3 Table S2: prediction results for hsa-miR-4443  Click here for additional data file
Genes (52): SLC7A4 THAP7 GGTLC2 C22orf15 SLC2A11 GUCD1 LRRC75B DDTL RIMBP3C YDJC MAPK1 LRRC74B SNRPD3 UBE2L3 VPREB1 CRKL SNAP29 PRAME SPECC1L LZTR1 VPREB3 GNAZ RIMBP3B SMARCB1 SUSD2 ZNF280B PPM1F SERPIND1 IGLL5 PPIL2 RSPH14 BCR MIF HIC2 ZNF70 TOP3B TMEM191C DDT MMP11 CHCHD10 IGLL1 GGT5 GGT1 YPEL1 CABIN1 RGL4 P2RX6 PIWIL3 GSTT4 CCDC116 AIFM3 LOC102724197

Column: 8844261.f3.docx-194-SGSM1
Caption: Supplementary 3 Table S2: prediction results for hsa-miR-4443  Click here for additional data file
Genes (51): NDP LHFPL7 CHEK2 XBP1 ZNF182 CFP RBM3 CDK16 HSCB GRK3 SSX3 ZNF630 SSX5 NDUFB11 TFIP11 CRYBB3 KDM6A TPST2 ZNF41 KRABD4 PORCN KIAA1671 SLC9A7 PITPNB TBC1D25 EFHC2 SLC38A5 ZNF674 TTC28 MYO18B CCDC117 RBM10 FUNDC1 ELK1 ZNF81 UXT MN1 FTSJ1 TIMP1 UBA1 HPS4 CRYBB2 JADE3 SUV39H1 MAOA ARAF DUSP21 WAS CHST7 SSX1 DIPK2B

Column: 8844261.f3.docx-195-GLOD5
Caption: Supplementary 3 Table S2: prediction results for hsa-miR-4443  Click here for additional data file
Genes (52): CACNA1F PHF8 HSD17B10 MAGIX GPKOW GSPT2 FAM156A CENPVL2 HDAC6 MAGED4 SSX7 OTUD5 SYP PRAF2 CENPVL1 DGKK CLCN5 CCNB3 PIM2 MAGED1 IQSEC2 GPR173 SLC35A2 GATA1 CCDC120 GRIPAP1 SSX2B NUDT10 WDR45 KDM5C EZHIP SHROOM4 NUDT11 KCND1 USP27X WNK3 AKAP4 PPP1R3F FOXP3 GAGE1 FAM156B FAM120C ERAS SSX2 RIBC1 GAGE12J HUWE1 PRICKLE3 SMC1A MAGED4B PCSK1N CCDC22

Column: 8844261.f3.docx-196-TSR2
Caption: Supplementary 3 Table S2: prediction results for hsa-miR-4443  Click here for additional data file
Genes (51): ARHGEF9 VCF2 MTMR8 RAB41 SNX12 KLF8 IGBP1 CXorf65 AMER1 USP51 SPIN4 NLRP2B ALAS2 AR P2RY4 ARR3 MSN PJA1 LAS1L UBQLN2 AWAT1 ITIH6 IL2RG OTUD6A ASB12 ZC4H2 OPHN1 STARD8 DLG3 HEPH TRO MAGEH1 NBDY GDPD2 VSIG4 EDA NLGN3 APEX2 FGD1 KIF4A ZXDB PAGE3 DGAT2L6 NALF2 GNL3L ZC3H12B TEX11 PFKFB1 EFNB1 SLC7A3 RRAGB

Column: 8844261.f3.docx-197-ZMYM3
Caption: Supplementary 3 Table S2: prediction results for hsa-miR-4443  Click here for additional data file
Genes (52): NUPR1 SLC16A2 XPO6 NEXMIF GTF3C1 SBK1 CXorf49 SULT1A1 DMRTC1B IL21R NAP1L2 PHKA1 KATNIP NSMCE1 PABPC1L2B MAGEE1 OGT RTL5 EIF3C NPIPB8 KDM8 TUFM IL27 GSG1L ITGB1BP2 CXCR3 HDAC8 NHSL2 NPIPB9 ZDHHC15 IL4R MAGEE2 NONO CLN3 FGF16 PABPC1L2A TAF1 ATXN2L ATP2A1 LCMT1 ABCB7 AQP8 DMRTC1 RLIM GCNA ZKSCAN2 NPIPB6 EIF3CL SH2B1 UPRT CXorf49B PBDC1

Column: 8844261.f3.docx-198-RABEP2
Caption: Supplementary 3 Table S2: prediction results for hsa-miR-4443  Click here for additional data file
Genes (51): TAOK2 LAT SEZ6L2 FBRS CD2BP2 TMEM219 TBX6 MAPK3 PAGR1 SLX1A ZNF688 SLX1B BOLA2-SMG1P6 BOLA2 FIMP1 NPIPB11 DCTPP1 ZNF48 MAZ SULT1A3 INO80E SULT1A4 QPRT CORO1A SPNS1 CD19 ZG16 ZNF771 BOLA2B ZNF747 C16orf54 TLCD3B NPIPB13 ZNF689 DOC2A GDPD3 CDIPT NFATC2IP ALDOA HIRIP3 ZNF764 ZNF768 ZNF785 YPEL3 SEPHS2 MVP PRR14 KCTD13 PRRT2 KIF22 SPN

Column: 8844261.f3.docx-199-SRCAP
Caption: Supplementary 3 Table S2: prediction results for hsa-miR-4443  Click here for additional data file
Genes (51): RNF40 RUSF1 PRSS53 SHCBP1 HDIP1 PHKB MYLK3 GPT2 TP53TG3 PRSS8 ORAI3 HSD3B7 CTF1 ZNF843 ITGAX ZNF646 AHSP ARMC5 ITGAM TP53TG3C PYDC1 STX4 TP53TG3E COX6A2 PRSS36 KRABD5 KAT8 SLC5A2 TP53TG3F VKORC1 SETD1A BCKDK FUS PYCARD ITGAD BCL7C CFAP119 ZNF629 ABCC11 TMEM265 ABCC12 VPS35 STX1B TP53TG3B LONP2 TP53TG3D ZNF668 TGFB1I1 ZNF267 NETO2 ITFG1

Column: 8844261.f3.docx-200-SIAH1
Caption: Supplementary 3 Table S2: prediction results for hsa-miR-4443  Click here for additional data file
Genes (52): TENT4B COQ9 CAPNS2 ADCY7 LPCAT2 PLLP IRX3 CCL22 SLC12A3 NKD1 C16orf78 NUP93 ZNF423 CYLD MT1G IRX5 N4BP1 IRX6 CX3CL1 OGFOD1 NUDT21 FTO ARL2BP CES5A NOD2 MT1M HEATR3 MMP2 RPGRIP1L CNEP1R1 AMFR SNX20 GNAO1 MT3 MT4 POLR2C SLC6A2 MT2A RBL2 CETP CPNE2 SALL1 PSME3IP1 TOX3 AKTIP MT1X RSPRY1 CIAPIN1 NLRC5 BRD7 CHD9 MT1H

Column: 8844261.f3.docx-201-DOK4
Caption: Supplementary 3 Table S2: prediction results for hsa-miR-4443  Click here for additional data file
Genes (52): IL6ST RAB3C NDUFAF2 SPMIP8 KATNB1 SREK1IP1 TAF9 DRC7 CCNB1 ERCC8 CCDC125 TRIM23 ZNF319 SERF1B RGS7BP MARVELD2 PDE4D PIK3R1 KIFC3 SREK1 TRAPPC13 ACTBL2 NLN ELOVL7 SGTB CD180 IL31RA ADGRG5 ANKRD55 CNGB1 RAD17 SMN2 SETD9 OCLN CENPK KGD4 GPBP1 ADGRG3 MAST4 AK6 USB1 ADGRG1 NAIP CENPH IPO11 PLK2 MIER3 SERF1A ERBIN SMN1 ADAMTS6 SLC30A5

Column: 8844261.f3.docx-202-GTF2H2
Caption: Supplementary 3 Table S2: prediction results for hsa-miR-4443  Click here for additional data file
Genes (52): RASGRF2 F2R MTX3 POLK HSPD1 MRPS27 ARSB FAM169A IQGAP2 SV2C DMGDH CKMT2 NSA2 BDP1 AP3B1 MAP1B CERT1 ZFYVE16 WDR41 DHFR ZNF366 MCCC2 TNPO1 ZBED3 BTF3 HMGCR SPZ1 ENC1 ZCCHC9 GFM2 ANKRD31 PDE8B CRHBP S100Z BHMT2 TBCA HEXB ACOT12 TMEM171 ANKRD34B MSH3 ANKDD1B SERINC5 HOMER1 TENT2 LHFPL2 ARHGEF28 F2RL2 CMYA5 UTP15 THBS4 JMY

Column: 8844261.f3.docx-203-HSPE1-MOB4
Caption: Supplementary 3 Table S2: prediction results for hsa-miR-4443  Click here for additional data file
Genes (51): HSPE1 UGT1A1 SPHKAP DAW1 ATG16L1 C2orf72 UGT1A6 GIGYF2 UGT1A5 ALPG TRIP12 MROH2A ITM2C EIF4E2 KCNJ13 SP100 ARMC9 SP140L NEU2 CAB39 ALPI PSMD1 DIS3L2 TIGD1 UGT1A3 DNER SP140 SAG USP40 NMUR1 COPS7B SNORC CHRNG UGT1A9 INPP5D FBXO36 SPATA3 NGEF GPR55 SLC16A14 ECEL1 UGT1A4 UGT1A10 UGT1A7 SLC19A3 PID1 CHRND ALPP HJURP UGT1A8 SP110

Column: 8844261.f3.docx-204-TRPM8
Caption: Supplementary 3 Table S2: prediction results for hsa-miR-4443  Click here for additional data file
Genes (51): ING5 GPR35 PER2 AGXT GPC1 GBX2 PDCD1 ANKMY1 CROCC2 ILKAP HDAC4 THAP4 STK25 ARL4C LRRFIP1 TWIST2 ASB18 SNED1 RTP5 ATG4B NDUFA10 MLPH GAL3ST2 HDLBP DUSP28 MAB21L4 CHL1 OR6B3 CNTN6 IFT54 DRC11 ANO7 PPP1R7 OR6B2 CAPN10 AQP12B COL6A3 SPP2 FARP2 ESPNL HES6 SH3BP4 ERFE RAMP1 RNPEPL1 RBM44 AGAP1 MTERF4 NEU4 OTOS ASB1

Column: 8844261.f3.docx-205-CNTN4
Caption: Supplementary 3 Table S2: prediction results for hsa-miR-4443  Click here for additional data file
Genes (52): HAUS3 TADA3 SETD5 EMC3 EDEM1 ARPC4-TTLL3 TMEM129 UVSSA TRNT1 BRPF1 PCGF3 BHLHE40 CPLX1 DGKQ GRM7 SETMAR FAM53A CIDEC SPON2 TACC3 MAEA FANCD2 LRRN1 OXTR CAMK1 FGFR3 IL5RA TMEM175 RAD18 PRRT3 ARPC4 THUMPD3 CTBP1 OGG1 CRELD1 RPUSD3 SRGAP3 ASPNAT LHFPL4 CPNE9 SLC26A1 IDUA GAK ITPR1 SLC49A3 MXD4 SUMF1 POLN NSD2 TTLL3 FGFRL1 SSUH2

Column: 8844261.f3.docx-206-ZFYVE28
Caption: Supplementary 3 Table S2: prediction results for hsa-miR-4443  Click here for additional data file
Genes (52): TBC1D14 STK32B HGFAC SH3BP2 GPR78 MSX1 OTOP1 AFAP1 ABLIM2 STX18 PPP2R2C RNF4 FAM90A26 TNIP2 ZBTB49 TRMT44 USP17L13 SLC75A1 LYAR MSANTD1 NOP14 DOK7 CYTL1 ACOX3 WFS1 USP17L11 TMEM128 CFAP99 ADD1 PSAPL1 TADA2B CFAP184 HMX1 RGS12 EVC2 CRMP1 USP17L10 FAM193A EVC S100P USP17L12 SORCS2 JAKMIP1 MRFAP1 KIAA0232 LRPAP1 SH3TC1 GRK4 CPZ NSG1 MAN2B2 HTT

Column: 8844261.f3.docx-207-USP17L15
Caption: Supplementary 3 Table S2: prediction results for hsa-miR-4443  Click here for additional data file
Genes (52): USP17L27 SEL1L3 BOD1L1 ZNF518B CLRN2 USP17L17 PPARGC1A SLC2A9 BST1 DRD5 LAP3 USP17L26 CLNK USP17L24 ARAP2 PACRGL USP17L29 LGI2 FAM184B DTHD1 USP17L30 USP17L25 DCAF16 TBC1D19 LCORL USP17L22 PROM1 ZCCHC4 FGFBP2 CPEB2 USP17L18 USP17L28 CC2D2A USP17L19 CCKAR PCDH7 SLIT2 FBXL5 CD38 WDR1 STIM2 DHX15 USP17L21 USP17L5 TAPT1 SOD3 RAB28 USP17L20 PI4K2B SLC34A2 LDB2 CCDC149

Column: 8844261.f3.docx-208-NWD2
Caption: Supplementary 3 Table S2: prediction results for hsa-miR-4443  Click here for additional data file
Genes (52): ALDH4A1 PADI1 MFAP2 TLR1 PADI3 CHRNA9 CLCNKA KLHDC7A RELL1 WDR19 SPATA21 IGSF21 KLHL5 ARHGEF10L ATP13A2 UBR4 SZRD1 PADI4 KLF3 NBPF1 CLCNKB SMIM14 FAM114A1 ACTL8 LIAS TLR10 KLB RBM47 PAX7 RCC2 UGDH PADI2 RHOH PGCKA1 PDS5A IFFO2 NECAP2 N4BP2 TLR6 TBC1D1 TAS1R2 TMEM156 RFC1 HSPB7 ARHGEF19 CPLANE2 EMC1 EPHA2 FAM131C MRTO4 PADI6 FBXO42

Column: 8844261.f3.docx-209-AKR7A2
Caption: Supplementary 3 Table S2: prediction results for hsa-miR-4443  Click here for additional data file
Genes (52): HTR6 HP1BP3 TMCO4 UBXN10 ALPL EPHB2 GALE PLA2G2D ECE1 FUCA1 PLA2G2F CELA3B ASAP3 HSPG2 PLA2G2A EIF4G3 ID3 KIF17 HNRNPR HTR1D CDC42 ZNF436 LYPLA2 MUL1 CELA3A CAMK2N1 CAPZB FAM43B LDLRAD2 EPHA8 PINK1 DDOST SLC66A1 RPL11 E2F2 NBPF3 C1QC NBL1 RAP1GAP LUZP1 RNF186 ELOA C1QA WNT4 ZBTB40 TEX46 LACTBL1 MICOS10-NBL1 OTUD3 MICOS10 PLA2G5 PITHD1

Column: 8844261.f3.docx-210-CNR2
Caption: Supplementary 3 Table S2: prediction results for hsa-miR-4443  Click here for additional data file
Genes (52): MTFR1L TRNP1 TMEM222 GPN2 NR0B2 SRSF10 ZDHHC18 STPG1 NIPAL3 CLIC4 UBXN11 SRRM1 MAN1C1 GPATCH3 LIN28A PNRC2 IL22RA1 SELENON AUNIP SH3BGRL3 RUNX3 PAFAH2 ZNF593 SLC30A2 IFNLR1 DHDDS HMGN2 STMN1 CATSPER4 NUDC NCMAP SLC9A1 SFN SYF2 WDTC1 EXTL1 PAQR7 PDIK1L ZNF683 RCAN3 MACO1 RPS6KA1 MYOM3 RHD ARID1A RSRP1 CEP85 GRHL3 MAP3K6 CRYBG2 CNKSR1 LDLRAP1

Column: 8844261.f3.docx-211-FCN3
Caption: Supplementary 3 Table S2: prediction results for hsa-miR-4443  Click here for additional data file
Genes (51): RCC1 DHRS13 STX12 SEZ6 ATAD5 PPP1R8 ABHD15 BLMH FLOT2 SRSF4 CPD XKR8 NUFIP2 CD164L2 EFCAB5 EYA3 IFI6 PIPOX THEMIS2 RAB42 SESN2 PUM1 MED18 GPR3 MYO18A ATP5IF1 TMEM200B SSH2 OPRD1 FAM76A GIT1 PHACTR4 RPA2 AHDC1 GMEB1 NSRP1 TAOK1 PTAFR YTHDF2 GOSR1 SDC3 SNRNP40 MECR PHF12 NKAIN1 DNAJC8 WASF2 SMPDL3B MATN1 EPB41 ERAL1

Column: 8844261.f3.docx-212-ADAP2
Caption: Supplementary 3 Table S2: prediction results for hsa-miR-4443  Click here for additional data file
Genes (52): FNDC8 AP2B1 CCL4 CCL23 RAD51D RDM1 OMG CCL15 NF1 CCL8 ASIC2 CCL2 CCL16 SLFN13 COPRS LIG3 RHOT1 PSMD11 SLFN12 SLFN14 RAB11FIP4 RFFL SLFN5 CCL14 RNF135 CCL18 GAS2L2 CCL11 MYO1D LRRC37B C17orf75 SLFN11 LYZL6 SLC35G3 ZNF830 HEATR9 CCL1 CCL5 NLE1 EVI2A TMEM132E SLFN12L TAF15 RASL10B RHBDL3 PEX12 UNC45B CCL7 ZNF207 TBC1D3B TMEM98 MMP28

Column: 8844261.f3.docx-213-TBC1D3I
Caption: Supplementary 3 Table S2: prediction results for hsa-miR-4443  Click here for additional data file
Genes (52): PIP4K2B PCGF2 ERBB2 FBXL20 TBC1D3K FBXO47 TBC1D3H DUSP14 TBC1D3F CISD3 MED1 EPOP TBC1D3D TBC1D3 ACACA ORMDL3 NEUROD2 HNF1B GGNBP2 TBC1D3E PGAP3 ZPBP2 GSDMB CDK12 SRCIN1 C17orf78 MIEN1 ARHGAP23 RPL19 PPP1R1B TADA2A CACNB1 ZNHIT3 TBC1D3G ARL5C CWC25 IKZF3 TBC1D3C AATF SOCS7 DDX52 TBC1D3L GRB7 GPR179 STARD3 MRPL45 LASP1 STAC2 MYO19 MLLT6 SYNRG PLXDC1

Column: 8844261.f3.docx-214-GSDMA
Caption: Supplementary 3 Table S2: prediction results for hsa-miR-4443  Click here for additional data file
Genes (52): KRT37 CASC3 KRTAP4-5 KRT23 TNS4 KRTAP4-7 KRTAP4-2 KRTAP4-11 THRA KRTAP1-3 IGFBP4 KRT40 KRT12 KRTAP17-1 SMARCE1 KRTAP9-7 KRTAP3-1 NR1D1 KRTAP2-4 KRTAP2-2 KRTAP1-5 GJD3 KRT32 KRTAP1-4 TOP2A KRTAP4-9 CSF3 RAPGEFL1 KRTAP9-2 KRTAP16-1 KRTAP4-6 MSL1 KRTAP3-2 KRTAP4-8 CDC6 KRT39 KRTAP9-4 KRT31 KRTAP9-3 KRT24 KRT28 WIPF2 KRTAP4-12 KRTAP29-1 KRT34 KRTAP3-3 MED24 KRTAP4-4 KRT27 KRTAP2-1 RARA KRT25

Column: 8844261.f3.docx-215-KRT35
Caption: Supplementary 3 Table S2: prediction results for hsa-miR-4443  Click here for additional data file
Genes (52): FBXO25 PRSS55 PRR23D1 USP17L1 CLN8 ACLY MSRA MCPH1 KRT17 KLHL11 KRT15 C17orf113 USP17L8 MFHAS1 KRT14 NKIRAS2 ERI1 JUP KLHL10 KBTBD11 SPAG11B DEFA1 DLGAP2 KRT9 SPAG11A NT5C3B MYOM2 KRT16 DEFA3 DHX58 TNKS XKR5 FKBP10 ANGPT2 USP17L4 DEFA1B PPP1R3B PRR23D2 CSMD1 USP17L3 PRAG1 HSPB9 ERICH1 TDRP ARHGEF10 DEFB1 DNAJC7 KRT13 KRT19 CNP HAP1 ODAD4

Column: 8844261.f3.docx-216-RP1L1
Caption: Supplementary 3 Table S2: prediction results for hsa-miR-4443  Click here for additional data file
Genes (52): FAM167A USP17L2 GATA4 NAT1 NPM2 XPO7 MTMR9 VPS37A FAM86B1 C8orf48 PCM1 BLK DEFB134 MTUS1 DLC1 SLC18A1 USP17L7 ZNF705D NEIL2 NAT2 SH2D4A TUSC3 SFTPC SGCZ TRMT9B ZDHHC2 PSD3 FGL1 MSR1 FDFT1 LGI3 PDGFRL XKR6 HR MTMR7 SOX7 DMTN FAM86B2 PINX1 SLC7A2 ATP6V1B2 DOK2 LPL REEP4 LZTS1 CTSB C8orf74 CSGALNACT1 GFRA2 ASAH1 FHIP2B INTS10

Column: 8844261.f3.docx-217-BMP1
Caption: Supplementary 3 Table S2: prediction results for hsa-miR-4443  Click here for additional data file
Genes (52): PNOC KCTD9 NKX2-6 POLR3D NEFL ESCO2 PHYHIP TNFRSF10D SLC39A14 FBXO16 SCARA3 R3HCC1 CCAR2 ADAM28 ENTPD4 PTK2B PNMA2 DPYSL2 EGR3 GNRH1 CLU PBK STC1 CHRNA2 CHMP7 SLC25A37 SCARA5 CDCA2 LOXL2 EPHX2 NUGGC DOCK5 STMN4 TNFRSF10C NKX3-1 TNFRSF10A SORBS3 PPP3CC BIN3 RHOBTB2 TNFRSF10B ZNF395 EBF2 TRIM35 CCDC25 FZD3 PPP2R2A ELP3 PIWIL2 NEFM PDLIM2 ADRA1A

Column: 8844261.f3.docx-218-INTS9
Caption: Supplementary 3 Table S2: prediction results for hsa-miR-4443  Click here for additional data file
Genes (51): NRG1 KIF13B SARAF TIGD7 HCFC1R1 BICDL2 ZNF263 ADCY9 PURG ZNF200 MMP25 DUSP4 TNFRSF12A IFT38 ZNF174 UBXN8 GLIS2 C16orf90 NAA60 TRAP1 POFUT3 ZNF205 DCTN6 SLX4 HMBOX1 CORO7 UNC5D CREBBP ZNF75A SMIM18 ZNF213 ZNF703 MAK16 VASN WRN NLRC3 PPP2CB RBPMS LEPROTL1 ZSCAN32 KCNU1 RFLNB CORO7-PAM16 NMRAL1 TTI2 DNASE1 SRL MEFV RNF122 ZSCAN10 PAM16

Column: 8844261.f3.docx-219-HMOX2
Caption: Supplementary 3 Table S2: prediction results for hsa-miR-4443  Click here for additional data file
Genes (51): SNN UBALD1 SMIM22 C16orf96 ANKS3 EEF2KMT PRM2 CDIP1 CIITA ALG1 GLYR1 ERCC4 CARHSP1 RBFOX1 ROGDI RSL1D1 ABAT CLEC16A LITAF SOCS1 NOMO1 TNP2 MGRN1 RMI2 TVP23A ZNF500 MRTFB PMM2 NPIPA2 SNX29 SEC14L5 PRM1 GSPT1 C16orf89 GRIN2A EMP2 TMEM186 DNAAF8 UBN1 SHISA9 NUDT16L1 PLA2G10 TEKT5 NPIPA3 NPIPB2 HAPSTR1 DEXI TMEM114 TXNDC11 CPPED1 PARN

Column: 8844261.f3.docx-220-PDXDC1
Caption: Supplementary 3 Table S2: prediction results for hsa-miR-4443  Click here for additional data file
Genes (52): METTL9 SCNN1G CEP20 DNAH3 EEF2K UMOD NPIPA7 NDE1 MARF1 MOSMO NPIPA5 ACSM3 LOC102723728 XYLT1 ANKS4B THUMPD1 ABCC6 IQCK NPIPB4 USP31 LDAF1 COQ7 SMG1 COG7 OTOA NTAN1 VPS35L TMC5 MPV17L RRN3 CRYM ZP2 GP2 NPIPB5 ACSM2B POLR3E VWA3A NOMO2 MYH11 TMC7 NOMO3 LYRM1 SCNN1B ACSM2A GPRC5B ERI2 SYT17 CDR2 REXO5 ARL6IP1 ABCC1 KNOP1

Column: 8844261.f3.docx-221-GGA2
Caption: Supplementary 3 Table S2: prediction results for hsa-miR-4443  Click here for additional data file
Genes (52): CHP2 RELT POLD3 LRRCC1 STMN2 RNF169 CHRDL2 PMP2 P4HA3 PDE2A CACNG3 ARAP1 SLC5A11 PGM2L1 FAM168A EARS2 ARHGAP17 KCNE3 CA1 CA13 FCHSD2 PALB2 DCTN5 ERN2 ARHGEF17 IL7 TPD52 P2RY6 C2CD3 E2F5 UCP3 PAG1 TNRC6A UCP2 DNAJB13 IMPA1 PLEKHB1 PPME1 PRKCB NDUFAB1 P2RY2 HEY1 RBBP6 SNX16 PLK1 PAAF1 RAB6A ZBTB10 RALYL CHMP4C ZFAND1 COA4

Column: 8844261.f3.docx-222-CA3
Caption: Supplementary 3 Table S2: prediction results for hsa-miR-4443  Click here for additional data file
Genes (51): ATP6V0D1 KCTD19 ELMO3 CNOT1 ACD ZDHHC1 HSD11B2 GINS3 SLC38A7 CMTM3 TPPP3 CBFB PLEKHG4 CSNK2A2 MMP15 CES3 CES2 RIPOR1 CMTM1 CARMIL2 TRADD NDRG4 CES4A TK2 BEAN1 FBXL8 SETD6 NOL3 CIAO2B CTCF E2F4 CDH11 MATCAP1 ATP6V0D2 CFAP20 SLC9A5 PDP2 CFAP263 CMTM2 CDH5 TERB1 GOT2 PHAF1 B3GNT9 CDH16 FHOD1 CKLF-CMTM1 DYNC1LI2 CDH8 AGRP CMTM4

Column: 8844261.f3.docx-223-PARD6A
Caption: Supplementary 3 Table S2: prediction results for hsa-miR-4443  Click here for additional data file
Genes (52): COG4 CLEC18C NFAT5 CTRL ZFP90 PRMT7 SLC7A6 SF3B3 DDX19B EXOSC6 TANGO6 DDX28 VPS4A ESRP2 ST3GAL2 NRN1L LCAT TSNAXIP1 SLC7A6OS CDH3 SMPD3 PDPR DPEP2 RANBP10 NOB1 FCSK DDX19A VAC14 SNTB2 NUTF2 CENPT NIP7 HYDIN HAS3 COG8 GFOD2 NQO1 SLC12A4 PSKH1 THAP11 IL34 EDC4 DPEP2NB C16orf86 CHTF8 UTP4 NFATC3 MTSS2 WWP2 CYB5B CDH1 TERF2

Column: 8844261.f3.docx-224-CMTR2
Caption: Supplementary 3 Table S2: prediction results for hsa-miR-4443  Click here for additional data file
Genes (52): GLG1 DHODH PKD1L3 BCO1 FA2H ADAT1 CLEC3A ZNF23 MON1B CTRB2 NPIPB15 MAF TMEM231 GABARAPL2 CHST4 ADAMTS18 CDYL2 RFWD3 CALB2 CHST6 WWOX CTRB1 PKD1L2 TXNL4B CENPN TAT IST1 ATXN1L ZFP1 CHST5 PSMD7 WDR59 ZNF19 ATMIN NUDT7 TMEM170A AP1G1 MARVELD3 BCAR1 CLEC18B HP SYCE1L DHX38 PHLPP2 C16orf46 CNTNAP4 MLKL ZNRF1 GCSH HPR VAT1L LDHD

Column: 8844261.f3.docx-225-GAN
Caption: Supplementary 3 Table S2: prediction results for hsa-miR-4443  Click here for additional data file
Genes (52): PEA15 SDR42E1 SLAMF1 SLAMF7 DCAF8 VANGL2 NECAB2 ARHGAP30 CD244 ITLN1 TAGLN2 CRISPLD2 DEDD MEAK7 F11R COTL1 CD84 SLAMF9 KCNJ9 MLYCD COPA ATP1A4 WFDC1 NIT1 USP10 KCNG4 ATP1A2 KLHL36 OSGIN1 SLAMF6 CMIP IGSF8 KIAA0513 PEX19 NHLH1 ITLN2 KCNJ10 NCSTN CDH13 SLC38A8 HSD17B2 PLCG2 IGSF9 NECTIN4 TAF1C HSBP1 CASQ1 LY9 KLHDC9 ZDHHC7 PIGM HSDL1

Column: 8844261.f3.docx-226-UFC1
Caption: Supplementary 3 Table S2: prediction results for hsa-miR-4443  Click here for additional data file
Genes (51): CD247 ILDR2 B4GALT3 POU2F1 XCL2 RCSD1 FCGR3B NDUFS2 NR1I3 FCRLA SDHC NOS1AP FCGR2B TOMM40L CCDC190 GPR161 UHMK1 FAM78B PPOX USP21 ATF6 CREG1 ADCY10 SPATA46 MGST3 FCER1G CFAP126 FCGR3A OLFML2B ALDH9A1 MPC2 LMX1A GPA33 TBX19 HSD17B7 DDR2 MPZL1 C1orf226 RXRG RGS4 PBX1 RGS5 HSPA6 MAEL UAP1 SH2D1B TMCO1 FCRLB UCK2 POGK ADAMTS4

Column: 8844261.f3.docx-227-XCL1
Caption: Supplementary 3 Table S2: prediction results for hsa-miR-4443  Click here for additional data file
Genes (52): KIFAP3 TNN DPT SELL PAPPA2 COP1 TNR RASAL2 RABGAP1L FMO4 BLZF1 MYOC SCYL3 RALGPS2 GORAB DARS2 CCDC181 RC3H1 SERPINC1 CENPL NTMT2 C1orf105 PRRX1 FASLG FMO3 SLC19A2 SEC16B ASTN1 SELP BRINP2 ANKRD45 PIGC SLC9C2 MROH9 TNFSF4 FIRRM DNM3 METTL18 FMO2 SUCO SELE CACYBP PRRC2C NME7 GPR52 F5 FAM20B KLHL20 ZBTB37 KIAA0040 PRDX6 TEX35

Column: 8844261.f3.docx-228-ABL2
Caption: Supplementary 3 Table S2: prediction results for hsa-miR-4443  Click here for additional data file
Genes (52): LIF TOR1AIP1 CCDC157 CEP350 RASL10A TOR1AIP2 SEC14L3 RHBDD3 CACNA1E SEC14L2 UQCR10 GAL3ST1 THOC5 NF2 XPR1 TBC1D10A EMID1 NPHS2 STX6 CABP7 QSOX1 SOAT1 GLUL ASCC2 SEC14L6 TDRD5 CASTOR1 PES1 ZMAT5 HORMAD2 MR1 TEDDM1 RNF215 IER5 MTFP1 NIPSNAP1 GAS2L1 EWSR1 MTMR3 OSM ACBD6 SF3A1 KIAA1614 ZNRF3 ZNF648 KREMEN1 RNASEL LHX4 AXDND1 RGSL1 RGS16 SEC14L4

Column: 8844261.f3.docx-229-TCN2
Caption: Supplementary 3 Table S2: prediction results for hsa-miR-4443  Click here for additional data file
Genes (52): LIMK2 C1QTNF6 RBFOX2 SYN3 PRR14L FOXRED2 TXN2 LARGE1 YWHAH PATZ1 DUSP18 IL2RB FBXO7 RNF185 OSBP2 SLC35E4 CSF2RB RASD2 ISX CACNG2 DEPDC5 PISD INPP5J MYH9 C22orf42 MB MORC2 HMGXB4 TIMP3 APOL2 NCF4 APOL4 APOL6 PIK3IP1 TOM1 SMTN KCTD17 EIF4ENIF1 MCM5 IFT27 PLA2G3 MPST SLC5A4 RFPL2 SFI1 RTCB TMPRSS6 BPIFC EIF3D APOL1 TST SLC5A1

Column: 8844261.f3.docx-230-SSTR3
Caption: Supplementary 3 Table S2: prediction results for hsa-miR-4443  Click here for additional data file
Genes (52): CBX6 GALR3 LGALS1 MICALL1 GGA1 MIEF1 C22orf23 JOSD1 SUN2 RPL3 PLA2G6 APOBEC3F APOBEC3H CDC42EP1 MGAT3 NPTXR TPTEP2-CSNK1E PICK1 SLC16A8 PDXP ANKRD54 TMEM184B BAIAP2L2 POLR2F FAM227A DNAL4 RAC2 KCNJ4 MFNG NOL12 SYNGR1 GTPBP1 SOX10 CSNK1E APOBEC3C APOBEC3B TAB1 CYTH4 APOBEC3D LGALS2 APOBEC3A H1-0 KDELR3 DDX17 GCAT SH3BP1 ATF4 CBX7 TRIOBP DMC1 PDGFB ELFN2

Column: 8844261.f3.docx-231-RPS19BP1
Caption: Supplementary 3 Table S2: prediction results for hsa-miR-4443  Click here for additional data file
Genes (51): MCAT GRAP2 XPNPEP3 WBP2NL ACO2 SLC25A17 ARFGAP3 TTLL1 SERHL2 ADSL PMM1 POLR3H PACSIN2 CYP2D7 CYB5R3 NFAM1 DNAJB7 TTLL12 DESI1 TEF TNFRSF13C BIK POLDIP3 TOB2 CYP2D6 NAGA TNRC6B MCHR1 ST13 MEI1 ENTHD1 CSDC2 RANGAP1 SACK1F SMDT1 SREBF2 RRP7A CACNA1I TCF20 MRTFA A4GALT CHADL TSPO XRCC6 SCUBE1 SGSM3 ZC3H7B L3MBTL2 SHISA8 CENPM EP300

Column: 8844261.f3.docx-232-MPPED1
Caption: Supplementary 3 Table S2: prediction results for hsa-miR-4443  Click here for additional data file
Genes (52): SNPH SULT4A1 TGM6 C20orf202 SIRPG EFCAB6 NOP56 PARVG EBF4 C20orf96 SRXN1 RTL6 ZNF343 STK35 ZCCHC3 TGM3 RSPO4 NSFL1C SCRT2 TMC2 PNPLA3 SIRPB2 FKBP1A ANGPT4 PHF21B PARVB ARHGAP8 RBCK1 SIRPB1 SOX12 PRR5-ARHGAP8 CSNK2A1 C20orf141 SAMM50 DEFB132 SIRPA RAD21L1 TBC1D20 PRR5 SLC52A3 PDYN FAM110A IDH3B SDCBP2 NRSN2 KIAA0930 PSMF1 SHISAL1 TMEM74B NUP50 SNRPB TCF15

Column: 8844261.f3.docx-233-TMEM239
Caption: Supplementary 3 Table S2: prediction results for hsa-miR-4443  Click here for additional data file
Genes (52): PLCB1 SLX4IP HSPA12B BTBD3 PLCB4 SEL1L2 SIGLEC1 ADISSP PAK5 PCED1A LZTS3 ITPA MKKS CDC25B SLC23A2 PCSK2 LAMP5 FERMT1 GNRH2 SMOX KIF16B MAVS TMX4 ADAM33 PRNP RASSF2 SLC4A11 MACROD2 PCNA DNAAF9 PTPRA AP5S1 GPCPD1 SHLD1 GFRA4 PANK2 RNF24 ANKEF1 PRND PROKR2 UBOX5 VPS16 CDS2 CENPB CHGB BMP2 ESF1 CRLS1 LRRN4 TASP1 ATRN FASTKD5

Column: 8844261.f3.docx-234-BFSP1
Caption: Supplementary 3 Table S2: prediction results for hsa-miR-4443  Click here for additional data file
Genes (52): RBBP9 NKX2-2 ABHD12 KAT14 NINL CFAP61 DSTN BCL2L1 GZF1 INSM1 POLR3F ENTPD6 ID1 COX4I2 DEFB119 DTD1 SEC23B TPX2 CST4 HM13 CD93 RALGAPA2 ACSS1 NAA20 DUSP15 CST9 FOXA2 XKR7 ZNF133 SLC24A3 KIZ FOXS1 NANP HCK ZNF337 TTLL9 NXT1 PAX1 MGME1 VSX1 GINS1 CST3 SNX5 MYLK2 OVOL2 THBD PYGB RIN2 CST7 XRN2 DZANK1 CST8
